Paper: PMC11702561
Gene lists read by software from the paper's tables and supplementary files (Rummagene). Names were converted to human gene symbols, whatever the organism studied; row order is not kept.

Column: media-3.xlsx-S3A-Unnamed_1
Genes (79): IGF2 LAMC1 COL6A2 DAG1 TNC CTSK FBLN5 SDC4 TIMP2 PDGFD COL9A3 LMNA B2M COL4A5 ILK MMP2 THBS1 NPNT INSR IGFBP3 SELL VWA1 ANGPTL4 ALB SERPINE1 CLSTN1 COL4A2 TIMP3 KDR SELP PDGFC AGRN FN1 LOXL1 FGFR1 FGF7 VEGFB COL4A3 DCN SDC2 ANXA5 PGF CLU TGM2 COL1A2 SPP1 LAMB2 COL6A3 VWF IGFBP5 COL4A1 EFEMP2 CCL2 CD44 FREM1 VEGFA LAMA5 BGN COL3A1 PDGFA PDGFB COL6A1 GRN PGK1 SPARC COL1A1 FBN1 PCOLCE LAMB1 COL9A2 HSPG2 GZMB FGF1 COL4A4 TLR2 ELN TIMP1 FRAS1 SDC1

Column: media-3.xlsx-S3A-Unnamed_3
Genes (124): RFTN1 FLT1 MMP2 ENPP2 EFNB2 SMC2 CCL5 ITGA4 EPHA2 MNDA ITGA2 EFEMP2 COL18A1 KDR PDGFRB PRKCA MDK MET SNX18 AHNAK PTPRJ CD36 SPARC PTN BAG6 HYAL2 CTNNB1 S100A13 PDGFA ERBB2 MMP7 PTPRG TGFBI ITGA3 CCL2 DNM2 MIF FGF1 IGF1R SDC4 RAB5A SDC2 CXCL1 THBS1 ITGB4 VCAN SULF1 SEMA3C EZR MMP14 ITGA6 FBN1 PECAM1 PDGFRA DCN PCOLCE IGFBP7 DDR1 FBLN5 ITGB3 TUBB APOE ITGA7 ITGAV ITGA5 DBN1 RRAS CXCL12 CD81 ADAM15 GIPC1 APP CTSK SMOC2 STX4 SDCBP FYN ITGA8 FLOT1 ADAMTS1 LTBP1 AGRN PRKCD ELN EGFR CXCL8 TGM2 CD47 TGFBR2 VEGFA SDC1 LOXL1 FGFR1 TGFB1 ITGB1 SDCBP2 ADAM17 ITGB8 THY1 TIMP2 CD44 TNC DAG1 BGN GNB4 COL3A1 ITGB6 COL8A1 TIMP3 TGFBR3 ACTN1 RHOG BSG SRC ITGA1 FN1 VCAM1 FGF7 SULF2 TLR2 GPR183 SERPINA1 UBC HSPG2

Column: media-3.xlsx-S3B-Supplementary_Table_3B_Network_influencers_table_obtained_when_running_MatriCom_with_original_author-provided_cell_population_annotations
Genes (67): PCOLCE ELN PDGFA SPARC PDGFRA FGF1 MDK APP TNC MMP14 COL3A1 TIMP3 SDCBP EGFR VCAN ITGB8 KDR ITGB4 ITGA5 LOXL1 APOE ITGA7 CCL5 CD44 SDC2 GIPC1 ITGA1 EFEMP2 CCL2 ERBB2 VEGFA TGM2 FGF7 TLR2 MMP2 FBN1 MET COL18A1 SDC4 FLT1 MMP7 BGN TUBB ITGA4 EZR ITGB6 ITGA6 FN1 ITGB3 THBS1 ADAM17 ITGB1 FGFR1 DAG1 ITGA8 TIMP2 HSPG2 ITGA2 IGF1R ITGAV SDC1 DCN ITGA3 FYN FBLN5 SRC PDGFRB

Column: media-3.xlsx-S3B-Unnamed_1
Genes (32): CCL2 CTSK FBLN5 BGN PCOLCE DAG1 SPARC LOXL1 FGFR1 VEGFA FGF7 TNC SDC4 TIMP2 FN1 SDC2 CD44 TLR2 THBS1 FBN1 EFEMP2 DCN MMP2 TGM2 AGRN PDGFA SDC1 FGF1 KDR ELN TIMP3 HSPG2

Column: media-3.xlsx-S3D-Unnamed_1
Genes (33): GZMB CD44 LAMB2 PLG COL6A2 HSPA1B GRN EFEMP2 ILK HSPA1A HSPG2 HSPB1 ANXA2 TIMP3 SELL COL1A2 SPP1 COL4A2 SDC2 COL1A1 CSPG4 HSPD1 TGM2 ANGPTL4 BGN KDR COL4A1 SPARC COL6A1 PDGFD FN1 TLR2 PGF

Column: media-3.xlsx-S3D-Unnamed_3
Genes (39): MMP7 COL18A1 SULF2 TLR2 FLT1 GPR183 ADAM17 BGN CXCL8 KDR PDGFRB ITGA4 BAG6 ITGA1 ADAM15 ITGB1 SNX18 TGM2 CD44 FGFR1 ITGB7 TGFB1 EZR SDCBP VCAN SERPINA1 TUBB TGFBR2 HYAL2 FYN EFNB2 HSPG2 S100A13 SPARC TGFBR3 ELN APP FN1 PLG

Column: media-3.xlsx-S3E-Supplementary_Table_3E_Network_influencers_tableobtained_when_running_MatriCom_with_Census_cell_population_annotations
Genes (16): FLT1 FGFR1 VCAN CD44 HYAL2 HSPG2 TLR2 ITGB1 BGN FN1 TGFBR2 TGM2 ITGA4 ITGA1 SPARC ITGB7

Column: media-3.xlsx-S3E-Unnamed_1
Genes (9): FN1 KDR SPARC BGN PLG TGM2 TLR2 CD44 HSPG2

Column: media-4.xlsx-S4B-Unnamed_1
Genes (65): GZMB COL3A1 LMNA B2M LOXL1 FBN1 HSPG2 CCL2 COL1A2 SDC1 PGF PDGFA COL1A1 CTSK SPARC PCOLCE SPP1 VEGFB MMP2 ALB IGF2 COL6A3 THBS1 NPNT FBLN5 FGF1 ILK INSR VWF FN1 ANXA5 SDC4 SELP PGK1 PDGFC SDC2 CD44 TNC VEGFA IGFBP3 PDGFB SERPINE1 CLSTN1 TIMP3 PDGFD DCN COL6A2 FRAS1 BGN COL6A1 IGFBP5 EFEMP2 TLR2 TIMP2 ELN FREM1 LAMB2 CLU FGFR1 TGM2 SELL LAMC1 FGF7 GRN TIMP1

Column: media-4.xlsx-S4B-Unnamed_3
Genes (102): DDR1 CD47 MDK CTNNB1 MET SPARC ITGB4 SRC MIF MMP2 ITGA2 S100A13 ITGA6 IGF1R GIPC1 CD44 PCOLCE EGFR FBN1 EFEMP2 SEMA3C PTN PDGFRA UBC CXCL8 ITGA4 TIMP3 COL8A1 TNC APP SDC4 COL3A1 BGN ITGAV ITGB8 TUBB COL18A1 APOE ITGA1 ITGA3 TGFBI CCL2 FGFR1 SMC2 DCN HYAL2 THY1 TGFBR2 BSG SERPINA1 EZR ITGB6 EFNB2 ITGB1 THBS1 ACTN1 CTSK SULF1 RHOG TGFB1 FN1 VEGFA TIMP2 FLT1 FYN VCAN CD81 TGM2 LTBP1 VCAM1 AHNAK PTPRJ TLR2 ITGA8 SNX18 ITGA5 GPR183 ITGA7 ELN KDR ERBB2 LOXL1 SDCBP CXCL12 CD36 HSPG2 SMOC2 ADAM15 SDC1 SDC2 ADAM17 ITGB3 FGF1 BAG6 CCL5 SULF2 MMP7 MMP14 TGFBR3 IGFBP7 FBLN5 PDGFRB

Column: media-5.xlsx-S5A-Unnamed_1
Genes (12): FN1 SDC1 LAMC1 COL1A1 SPP1 COL6A3 COL6A1 COL1A2 COL6A2 THBS1 LAMB2 SDC4

Column: media-5.xlsx-S5A-Unnamed_3
Genes (18): CD44 FN1 ITGA2 ITGA3 ITGA8 CD47 ITGB8 THBS1 SDC4 ITGB1 ITGB3 ITGA5 ITGAV ITGA1 CD36 ITGA4 SDC1 ITGB6

Column: media-5.xlsx-S5A-Unnamed_9; media-5.xlsx-S5B-Supplementary_Table_5B_Ligand_and_receptor_genes_in_fibroblast_ECM-receptor_communication_network
Genes (10): THBS1 COL6A1 FN1 COL1A1 COL6A3 SPP1 LAMB2 COL1A2 COL6A2 LAMC1

Column: media-5.xlsx-S5A-Unnamed_10; media-5.xlsx-S5B-Unnamed_7
Genes (16): ITGA5 CD47 ITGA1 ITGA2 ITGB1 ITGA8 ITGAV ITGA4 CD36 SDC4 ITGB6 SDC1 ITGB8 ITGA3 CD44 ITGB3

Column: media-5.xlsx-S5D-Unnamed_3
Genes (9): ITGB8 ITGAV SDC1 CD44 ITGA2 ITGA3 SDC4 ITGB1 ITGA1

Column: media-7.xlsx-S7A-Table_S7A_Conserved_matrisome_patterns_across_open-access_datasets_included_in_MatriCom
Genes (39): ADAM17 PECAM1 APP UBC EGFR APOE FN1 ITGB4 DNM2 PDGFA COL18A1 FAM20B CD44 ITGB5 CCL5 SDC2 EZR COL6A1 LAMC1 PDGFRA MMP14 LAMA3 MDK COL1A1 DAG1 COL4A2 RHOG ADAM15 CXCL12 RSPO3 FBN1 PCOLCE BGN ITGA1 DBN1 SDCBP MMP2 ACTN1 TNC

Column: media-7.xlsx-S7A-Unnamed_1
Genes (48): SDCBP SERPINE1 SNX18 AGRN ITGA8 GRN SMC2 MMP14 ITGB5 BAG6 ITGA4 PTPRJ SERPINA1 TIMP2 CXCL8 SELP TIMP3 PDGFC ITGA7 PDGFB CLSTN1 ITGAV NID1 SDC2 B2M IGFBP7 HYAL2 ITGA1 APP PDGFA COL5A1 IGFBP5 ITGB4 DAG1 EZR IGF1 MMP2 CD44 LAMB2 SDC4 LAMA3 LAMA2 LAMB1 IGFBP3 PDGFRA ANTXR1 TLR2 SEMA3C

Column: media-8.xlsx-S8-Table_S8_Transcription_factors_regulating_the_matrisome_patterns
Genes (56): SMAD4 EOMES FOXM1 GATA1 HOXC9 RELA ELK3 GATA3 HOXB7 ELF1 AR FLI1 MYC TFAP2A PBX1 TP63 YY1 BACH1 ETV4 TCF4 TFAP2C VDR PPARD HNF4A STAT1 RBPJ STAT3 JUND FOXP1 ATF3 TP53 GATA6 NR4A1 GATA2 SP1 FOXA2 SPI1 ELF5 ARNT NANOG KLF5 ZNF217 JUN EGR1 GATA4 CLOCK MITF FOXA1 ELK1 WT1 FOXP3 TCF21 SP3 BCL6 SOX2 NFKB1
